Paper: PMC8584725
Source: Rummagene, which extracts columns of genes from supplementary tables. Genes are given as human symbols even where the study used another organism, and not in the table's order.

Column: ijms-22-12089.nxml--Target
Genes (8): FGFR1 NTRK1 EZH2 BRAF TSC1 ATM HRAS ALK
